Gene lists read by software from the paper's tables and supplementary files (Rummagene). Names were converted to human gene symbols, whatever the organism studied; row order is not kept.

Genes (9): CDH1, DDR2, FAT1, GATA3, KMT2C, MAP3K1, PIK3CA, PTEN, TP53
Column: v1.xml-Table_4-Unnamed_0

Paper: PMC12034101
